Paper: PMC7116441
Source: Rummagene, which extracts columns of genes from supplementary tables. Genes are given as human symbols even where the study used another organism, and not in the table's order.

Column: EMS106927-supplement-Supp_tables.docx-0-HGNC_symbol
Caption: (q ≤ 0.05) were downregulated in the whole lung tissue from human emphysematous lungs (**Table S1**)
Genes (142): CHAD CCDC51 CDKN2C ARF4 CFB GSS GHITM LIPA MID1 CTSF POU2AF1 NDUFA3 CMTM7 CTSB MCOLN2 SAAL1 IKZF3 SSR4 FUNDC2 LTV1 BRCC3 TOX3 SMPDL3B CMAS SLC46A3 MGST2 MRPL12 ATP6V0A2 FYCO1 PDXDC1 CLDN10 PSMB4 TPD52L1 PMM2 EPRS1 DDI2 COPS4 POLR1E EIF2B1 PMPCB FMO2 TP53I11 CDCA7L TMEM176B EPHB2 SLC67A1 CHN2 IMP4 HSPA9 COPB2 SYTL4 ADRA2A SQSTM1 MAN1C1 NOC2L TMEM109 EIF3I MSC LRRC28 AMDHD1 METTL1 TLR5 EIF3F WDR12 M6PR TMEM87A PINX1 RSPO1 PSMB7 SRP68 WDR75 SAMD4A TEF FNTB TMEM147 CCNE1 LRP1 UCHL3 C1QBP PSMB10 PHLPP1 EAF2 ACP5 HP GUSB MMP14 HEXB TRAPPC1 CD14 ARHGAP24 MIA3 CLINT1 YIPF1 AK3 PSAT1 VMA22 HYLS1 TSHZ2 RNF121 PC MPI GSTO1 RPS21 CISD1 CLSTN3 SLC45A3 HTRA2 EARS2 SIL1 MMACHC RASGRF1 PSMD1 NUFIP1 PUSL1 NFU1 GPI UCK2 CENPL CRELD1 ST3GAL5 PSMB1 SIDT1 NDUFV3 GSTK1 NDUFA9 ACE2 CLPTM1L PSMB3 SAA1 SHMT2 ZMAT5 PPA1 ALDH18A1 NDUFA1 RIT1 UQCRC1 CYP1B1 GLTP NOP10 AQP11 METAP2 GJB2
